Paper: PMC9263208
Source: Rummagene, which extracts columns of genes from supplementary tables. Genes are given as human symbols even where the study used another organism, and not in the table's order.

Column: Table_1.xlsx-Sheet1-AIM2
Caption: PYROPTOSIS (http://www.broad.mit.edu/gsea/msigdb/) and previous studies (13) were employed to retrieve 52 pyroptosis-related genes (PRGs) (**Supplementary Table 1**)  Click here for additional data file
Genes (51): BAK1, BAX, CASP1, CASP3, CASP4, CASP5, CASP6, CASP8, CASP9, CHMP2A, CHMP2B, CHMP3, CHMP4A, CHMP4B, CHMP4C, CHMP6, CHMP7, CYCS, ELANE, GPX4, GSDMA, GSDMB, GSDMC, GSDMD, GSDME, GZMA, GZMB, HMGB1, IL18, IL1A, IL1B, IL6, IRF1, IRF2, NLRC4, NLRP1, NLRP2, NLRP3, NLRP6, NLRP7, NOD1, NOD2, PJVK, PLCG1, PRKACA, PYCARD, SCAF11, TIRAP, TNF, TP53, TP63
